Paper: PMC6280461
Gene lists read by software from the paper's tables and supplementary files (Rummagene). Names were converted to human gene symbols, whatever the organism studied; row order is not kept.

Column: 13104_2018_3973_MOESM2_ESM.xlsx-LOF-Gene
Caption: Variation was detected in **2**  Additional file 2: Table S2. Genes containing loss-of function (LOF), nonsynonymous (NONSYN), synonymous (SYN), regulatory (UTR), and other variants and the positions of variants
Genes (791): CPSF1, RYR3, SSH2, ZNF629, MAP10, FAHD2B, MUC2, LY75, GCNA, NHSL3, ACTBL2, COBL, URB1, PTCD1, CNMD, ITPRID1, MATN4, SCP2D1, CST11, HIPK3, HCAR1, BAZ2B, F8, ESYT3, ADGRL3, SUSD4, IFNAR2, STIM2, TLR5, ACE, UFM1, ACTR3B, DENND4A, TRUB1, FNDC1, RAPGEF1, MST1R, HHIPL2, ZNF70, VPS33B, FER1L5, FFAR3, KLHL38, BST1, LRFN3, PRX, IQCN, PKHD1L1, ADAP1, RAB17, ADAMTS5, IFT172, POM121L2, ALLC, SNX17, FAT3, ERICH6B, ANK3, KCNMB3, CPS1, PAQR7, OXGR1, CUBN, B4GALNT3, CALML6, LSG1, FOXC1, HPS6, PAPPA, JAKMIP2, DOCK1, MRPS15, SNAP47, AMDHD1, DNHD1, ESPL1, TLR10, PLEC, CLPTM1, CGREF1, GSTA1, SBNO2, SNX19, B3GNT6, CENPP, DNAH3, PCLO, INCENP, PDZD2, CACNA1I, PLEKHG7, LAMA4, OLAH, ITFG1, CNTNAP2, SLC2A9, CCER1, ERICH3, LAMC3, SATB1, TAS2R8, KIF14, TECPR1, TAF4, FAM217B, OTOG, TRANK1, AAMP, TRAPPC2, FOXB2, SLC26A2, PPP6R1, BIRC6, ARHGAP4, C2CD3, PLEKHG1, STAB2, SDK2, B4GALT5, RDH8, FASN, DPY19L2, SLC6A13, TNS2, CXXC5, EIF3F, PLA2G4E, RYR1, MAP7D2, CLEC9A, COL5A1, PITPNM1, KIAA0232, DMKN, TTF1, HPS5, DNAH7, TOGARAM2, ANGPTL5, ZFYVE26, KNL1, MS4A1, OGDHL, RAD21L1, MLNR, WDFY1, MOB3C, BRIP1, ECE1, VNN1, CRYBG2, MYO7A, PPM1N, CASZ1, APH1B, OAS1, ATG2A, TENM4, GAD2, ANK2, TCF20, NUP42, FAM181A, MRPS23, CDCA2, HTR6, MYH9, IGHMBP2, MRC2, SLC22A14, SIPA1L3, ANKRD31, AKAP11, CFAP54, ARHGEF10, TGFBI, SH3TC1, ABCC6, CACNA1A, POLG2, ASB10, ZBED11, PRG4, DZIP1, PTGFRN, AKAP12, TMEM178A, GCK, CLEC20A, UBR4, CEP295, RAD51AP2, GIMAP2, SRRT, BCHE, HMGN4, MYH10, OVCH1, CSMD1, RASSF6, NEK11, PPP2R1B, FAM221B, SLC17A3, SMARCC1, PIP, FHDC1, PTPN13, SLC66A1, GNLY, RNF151, MOAP1, RYR2, GHDC, CEL, KDM3B, FBP2, PKDREJ, TNS1, CNGB1, CAMK1, GPAT2, GNRH2, C1S, C7, MANSC1, PCDH10, GARIN4, SPATA1, C3AR1, KCTD17, AKAP1, PLA2G2A, EID3, ZFP57, HPDL, RECQL4, ZMYND8, ADAMTS12, FXYD5, CD207, TUT1, SYBU, SHROOM3, KBTBD11, KLHL6, FKBP15, WNK1, LAMB4, UPK2, DHRS11, NFKBIE, COL4A4, WWC1, SPATA22, GOLGA4, CCDC18, WFDC8, ELF2, SH3RF2, BAHCC1, ERBB4, SH2D5, CYYR1, ASPHD2, B3GALT5, TMEM181, BBS1, NCR2, NKX2-8, FER1L6, MANBA, C8A, SELENOW, CD160, GBGT1, ADCY2, TDRD10, HECTD1, KIAA1217, HTRA4, ZNF674, DOCK8, SHISAL1, UCP1, ATP11B, ESCO2, ANKRD55, TSN, ARHGEF17, CD101, OLFM4, MACC1, STARD9, SMC4, EHMT2, MACF1, ATP7B, RTL4, SLC14A2, STK36, DNAH8, CFAP46, SIK3, ACAD11, FREM3, URB2, ABCC3, SLC9C1, IL36R, ITGAD, ZNF215, AMHR2, SLC45A3, PCYT1A, TMEM9B, FBN2, RASEF, LRRC74A, ADGRB1, HOOK1, POLR2A, RSPH3, NMS, BAG3, XYLB, PGAP2, ACACB, ZBTB40, TEX15, SHROOM1, M1AP, PTPN20, MEGF8, PGLYRP1, TRABD2A, TTC32, CR1, HFM1, SYNJ2, POLK, CENPM, RNF146, KMT2D, ASPM, EGFLAM, NLRC4, COL4A1, SEC14L1, GPR31, PC, DPPA4, SAXO5, CLCN4, SIRT5, KIF21B, AFAP1L2, DUSP8, GLG1, FNDC7, GRAMD2A, MROH2B, CHRNB4, ALMS1, ZNF135, NEB, EFCAB6, PARD3, ELMO3, SPATA31F1, PCNX2, HSD3B7, CTC1, LTBP4, ZNF322, ATP10A, SYNE1, TAS2R39, ZNF618, SPAG5, DAAM2, FLVCR2, UCP3, ARHGAP21, TNRC18, MARF1, RELN, USP35, POM121C, SETD6, AHNAK, MUC12, ACSM5, PIEZO2, PRMT6, DLEC1, TTN, EOGT, SLC10A6, TNNT3, SLC19A1, EPHA8, TRIM66, FAM221A, PTCHD3, LCT, PRR12, RFXAP, CD7, DNASE2B, SLC4A3, NECAB2, CYB5R1, ZNF883, OTOF, BPIFB3, JCAD, HTR5A, SYCE1L, ALG9, KIAA1671, CD83, CCDC141, WIPF3, ITPKB, CACNA1C, STARD8, HK1, ABCC2, SH3YL1, THBS4, SIGLEC11, RIPPLY3, TDRD6, COL6A6, XIRP1, RGL2, ASB1, TOP1MT, SUV39H1, DCN, ZNF19, DNAH5, CARD6, DHX8, PRUNE2, CANT1, EPHX1, OVGP1, MCOLN3, DNAI4, DDX24, TSC1, ING1, MFSD6L, RIN1, GPRIN3, TPMT, WFDC9, BANK1, MAML2, AMPD1, CENPV, IGSF22, SLC22A11, FNDC8, HEATR1, MYRF, PLCB3, BRCA2, CA14, NAIP, PLXNA3, SPTBN5, APOLD1, PLRG1, IL25, GLP2R, WDR11, MXRA7, A2ML1, TRIM31, NIFK, APBA2, HMCN2, ATP9A, SETD7, ABCA4, ZNF572, ADAMTS16, MUS81, IL18BP, LY6E, THNSL2, CCDC138, DYNC2H1, MAST2, LGI4, HYDIN, SYT3, HTRA1, LRRK2, PRAG1, PCM1, HIC2, OLFML1, STC1, SAMD13, NUBP1, LEP, KRT15, LRRC39, GZMH, COMMD9, TMEM233, ZNF768, OAT, AZIN2, ABCC8, LTBP1, IRAK1, WNT5B, SPATA31D1, GRIPAP1, ANK1, OBP2B, UPF2, INTU, CROCC2, UGT3A2, SCN5A, PLA2G2C, USH2A, LDLRAD2, TM6SF2, MTHFD1L, MSRB2, MRPS24, GGA2, BTNL2, XYLT1, IFI44, COL4A3, CAGE1, CROCC, DUS2, CNTN6, NAALAD2, DMWD, SEMA5A, SLC43A1, MAPKAPK2, INPP5B, PARP4, MKS1, ANKLE1, FRY, CFAP77, SPEF2, MRPL45, E2F6, PHLDB3, RTP5, MYT1L, VTCN1, LRRC7, PTPRC, CCDC13, ST8SIA4, RHOT1, THADA, AURKB, NLRP14, TET1, ITGB4, RREB1, WNK4, ITGAE, SYDE2, EXOG, LIMCH1, CD58, CHGB, ZNF608, SLC38A1, ARAP1, RNF223, MARCHF6, PLA2R1, SLC33A2, SLC26A8, GOLGB1, CTNNBL1, OTOA, IL10RB, FOXK2, VWA7, MYO3A, APIP, SPPL3, NSUN2, LNX2, CKAP4, TMEM239, USP4, CD200, SEZ6, CRACR2A, NMI, NHEJ1, ALG14, ANO2, HIBCH, NLRP2, ASS1, PPP1R35, TTC38, SETD1A, AHI1, MAP7, DNAH17, EPHB1, ACTR1B, EMB, SLC22A13, ZNF554, GIMAP6, DTWD2, PFAS, TSPAN11, LRP1B, S100A4, CPA3, DYNLT4, CNGB3, WRN, VPS50, ACSBG1, GLI4, FUT1, ATP8A1, LVRN, ZC3HAV1L, PRELID3A, SUPT6H, SRM, TBX4, IBSP, TTLL12, TTLL2, OPN1SW, CELSR2, PARVA, MYO16, TTC22, CEP192, MYCT1, MAML3, FHIP1B, RTN4, CCDC7, RNFT1, RTN3, DCHS1, CC2D2A, HDAC7, APOBR, CNGA3, DOP1B, KALRN, WDFY3, KNDC1, ERF, ZKSCAN5, WDFY4, CCDC190, TMTC3, ELAC2, PCSK9, EIF2AK1, HAVCR1, DYSF, ACO2, MAT1A, ALPK1, N4BP2, IL2RA, CDK5RAP2, LBP, CENPX, VILL, BNIP2, RAD54B, KATNIP, SGTA, CCDC88B, WFS1, FAT4, STPG2, F2R, JPH3, TMPRSS5, EEF1E1, ALG12, QRICH2, TAF15, EYS, ICE1, GAA, KCNA4, CD163L1, PKD1L2, NPC1, SLC9A7, KANSL3, CCDC88C, MROH8, FA2H, PEG3, SPEG, RET, CLEC10A, SSU72, CAD, ACTN1, GRAMD1A, KLHL33, MPO, DARS2, SRGAP3, TEPSIN, UBASH3A, BLTP3A, ZNF829, ANKZF1, MYO18B, TULP4, KBTBD13, GBP2, PTCD3, SMARCAL1, IPCEF1, LMTK1, SRFBP1, RRAS, CDH3, CTBP1, PRELID2, WWC2, LAMA2, NOX5, HS6ST2, MED28, DDX11, MDFI, ZNF385A, TRIM15, GRID2, ZBTB17, ELP3, NCKAP5, ATP11C, FARS2, COL24A1, AARS1, SUFU, ADRA1D, CD226, MYBBP1A, ADCY6, NUP98, FAT2, PEBP4, USP20, NCOR1, IGSF5, ERAP1, CLEC18C, NFX1, TARS1, ZMAT1, SLC4A1AP, MUC5AC, ERCC6, PKHD1, TTC3, DEFB129, SLFN11, ZNF425, SIRT2, TTK
